Paper: PMC6912225
Source: Rummagene, which extracts columns of genes from supplementary tables. Genes are given as human symbols even where the study used another organism, and not in the table's order.

Column: antioxidants-08-00553.nxml--Genes
Caption: the house-keeping gene GAPDH as the internal control. The primer sequences are listed in **Table 1**  Primers used for real-time PCRCyclin B1CDK1PCNACyclin D1CDK6CDK4IKKβp21GAPDH
Genes (6): GAPDH, PCNA, CDK4, CDK1, CDK6, TCEAL1
